Source: Rummagene, which extracts columns of genes from supplementary tables. Genes are given as human symbols even where the study used another organism, and not in the table's order.

Genes (23): ASXL1 BCOR DNMT3A ETV6 EZH2 FLT3 GATA2 HRAS IKZF1 KIT KRAS NF1 PHF6 PRPF8 RB1 RUNX1 SF3B1 SH2B3 SRSF2 STAG2 TET2 TP53 ZRSR2
Column: 13577_2020_347_MOESM2_ESM.xlsx-Kasumi-1-Gene_ID
Caption: Supplementary file2 (XLSX 230 kb)

Genes (23): ASXL1 BCOR CEBPA ETV6 EZH2 FLT3 GATA2 HRAS KIT KRAS NF1 PHF6 PRPF8 RB1 RUNX1 SF3B1 SH2B3 SRSF2 STAG2 TET2 TP53 WT1 ZRSR2
Column: 13577_2020_347_MOESM2_ESM.xlsx-Kasumi-2-Gene_ID
Caption: Supplementary file2 (XLSX 230 kb)

Genes (21): ASXL1 BCOR CEBPA DNMT3A ETV6 FLT3 IKZF1 KIT KRAS NF1 PHF6 RB1 RUNX1 SF3B1 SH2B3 SRSF2 STAG2 TET2 TP53 WT1 ZRSR2
Column: 13577_2020_347_MOESM2_ESM.xlsx-Kasumi-3-Gene_ID
Caption: Supplementary file2 (XLSX 230 kb)

Genes (24): ASXL1 BCOR DNMT3A EZH2 FLT3 GATA2 HRAS IKZF1 KIT KRAS NF1 PHF6 PRPF8 PTPN11 RB1 RUNX1 SF3B1 SH2B3 SRSF2 STAG2 TET2 TP53 WT1 ZRSR2
Column: 13577_2020_347_MOESM2_ESM.xlsx-Kasumi-4-Gene_ID
Caption: Supplementary file2 (XLSX 230 kb)

Genes (26): ASXL1 BCOR CEBPA DNMT3A ETV6 EZH2 FLT3 GATA2 HRAS IKZF1 KIT KRAS NF1 NPM1 PHF6 PRPF8 RB1 RUNX1 SF3B1 SH2B3 SRSF2 STAG2 TET2 TP53 WT1 ZRSR2
Column: 13577_2020_347_MOESM2_ESM.xlsx-Kasumi-5-Gene_ID
Caption: Supplementary file2 (XLSX 230 kb)

Genes (21): ASXL1 BCOR CEBPA EZH2 FLT3 IKZF1 KIT KRAS NF1 PHF6 PRPF8 RB1 RUNX1 SF3B1 SH2B3 SRSF2 STAG2 TET2 TP53 WT1 ZRSR2
Column: 13577_2020_347_MOESM2_ESM.xlsx-Kasumi-6-Gene_ID
Caption: Supplementary file2 (XLSX 230 kb)

Genes (26): ABL1 ASXL1 BCOR CBL CSF3R ETV6 EZH2 FLT3 GATA2 HRAS JAK2 KIT KRAS NF1 NPM1 PHF6 PRPF8 RB1 RUNX1 SF3B1 SH2B3 SRSF2 STAG2 TET2 TP53 ZRSR2
Column: 13577_2020_347_MOESM2_ESM.xlsx-Kasumi-7-Gene_ID
Caption: Supplementary file2 (XLSX 230 kb)

Genes (25): ABL1 ASXL1 BCOR DNMT3A ETV6 EZH2 FLT3 HRAS IKZF1 KIT KRAS NF1 PHF6 PRPF8 RB1 RUNX1 SETBP1 SF3B1 SH2B3 SRSF2 STAG2 TET2 TP53 WT1 ZRSR2
Column: 13577_2020_347_MOESM2_ESM.xlsx-Kasumi-8-Gene_ID
Caption: Supplementary file2 (XLSX 230 kb)

Genes (25): ASXL1 BCOR CALR CEBPA CSF3R DNMT3A ETV6 EZH2 FLT3 GATA2 HRAS KIT KRAS NF1 PHF6 PRPF8 RB1 RUNX1 SF3B1 SH2B3 SRSF2 STAG2 TP53 WT1 ZRSR2
Column: 13577_2020_347_MOESM2_ESM.xlsx-Kasumi-9-Gene_ID
Caption: Supplementary file2 (XLSX 230 kb)

Genes (25): ASXL1 BCOR CEBPA DNMT3A ETV6 EZH2 FLT3 GATA2 HRAS IKZF1 KIT KRAS NF1 PHF6 PRPF8 RB1 RUNX1 SF3B1 SH2B3 SRSF2 STAG2 TET2 TP53 WT1 ZRSR2
Column: 13577_2020_347_MOESM2_ESM.xlsx-Kasumi-10-Gene_ID
Caption: Supplementary file2 (XLSX 230 kb)

Genes (220): ABCB1 ABCG2 ABL1 ACOXL ACTA2 AGO2 AICDA AKT1 ALK ALOX5 ANXA4 ANXA5 APC AQP9 ARHGEF12 ARID5B ARL11 ASMTL ASXL1 ATM ATP1B1 ATRX BACH2 BAX BCOR BCORL1 BCR BIRC3 BIRC5 BMAL1 BMP6 CAD CAMK2D CARD11 CASP7 CASP8 CBL CBLB CCND1 CD44 CD5 CDH1 CDKN2A CFLAR CNOT3 CNR2 CREBBP CSF1R CSF2 CSF3 CSF3R CTLA4 CTNNB1 CTSZ CUX1 CYP1B1 CYP2C8 DAPK1 DCAF7 DDC DDX41 DHODH EGFR ELAVL2 EPHX1 ERBB4 ESR1 ETV6 EZH2 FAS FGF1 FGFR1 FGFR2 FGFR3 FHL2 FIP1L1 FLT3 FUS FXYD6 GATA2 GLI1 GLI2 GNA11 GNAS GSTM1 HCK HGF HLA-DQA1 HMGA2 HNF1A HSPA5 ICOS IDH1 IDH2 IFI30 IL10 IL17A IL19 IL2 IL4 IL7R IRF4 IRF8 ITGA4 ITGAM JAK2 JAK3 KANSL1 KDM6A KDR KMT2C KMT2E KRAS LMO1 LPAR1 LPP MECOM MET MTAP MTHFR MTOR MTRR MX1 MYB MYC MYH11 NAT2 NCOA3 NF1 NOTCH1 NPM1 NQO1 NSD1 NSD2 NT5C2 NTRK3 OPRM1 P2RX7 PAX5 PDE4B PDGFRA PDGFRB PER1 PER2 PER3 PHF11 PICALM PIK3CA PIP4K2A PLCG1 PML POLB POT1 PRKAR1A PRKCB PRPF8 PRSS1 PTEN PTGS2 PTPN11 PTPN2 PTPRJ PXDN PYGL RAC2 RAD21 RARA RB1 RBM15 RET RNASEH2B RPL10 RUNX1 RUNX3 SETBP1 SETD2 SETDB2 SF3B1 SH2B3 SH3GL1 SLC19A1 SLC24A2 SMC1A SMC3 SMO SP110 SPARC SPI1 SRC SRSF2 STAT3 STAT5B SVIL SYNGR1 TAL1 TBL1XR1 TCF3 TERT TET2 TFRC TGM6 TLX1 TNFRSF11A TNFSF10 TNFSF11 TOP2A TOPBP1 TP53 TP63 TP73 TRH TRIO TSBP1 U2AF1 UMPS VPREB1 VSIG4 WT1 XRCC1 ZRSR2
Column: 13577_2020_347_MOESM3_ESM.xlsx-Kasumi-2-Gene_ID
Caption: Supplementary file3 (XLSX 1479 kb)

Genes (223): ABCB1 ABCG2 ABL1 ACOXL ACTA2 AGO2 AICDA AKT1 ALK ALOX5 ANXA4 ANXA5 APC AQP9 ARHGEF12 ARID5B ARL11 ASMTL ASXL1 ATM ATP1B1 ATRX BACH2 BAX BCL10 BCL2 BCOR BCORL1 BCR BIRC3 BIRC5 BMAL1 BMP6 CAD CAMK2D CARD11 CASP7 CASP8 CBL CBLB CCND1 CD28 CD44 CD5 CDH1 CDKN2A CFLAR CNOT3 CREBBP CSF1R CSF2 CSF3 CTLA4 CTNNB1 CTSZ CUX1 CYP1A2 CYP1B1 CYP2C8 DAPK1 DCAF7 DDC DDX41 DHODH DNMT3A EGFR ELAVL2 EPHX1 ERBB4 ESR1 EZH2 FAS FBXW7 FGF1 FGFR1 FGFR2 FGFR3 FHL2 FIP1L1 FLT3 FUS FXYD6 FYN GATA2 GLI1 GLI2 GNA11 GNAS HCK HGF HLA-DQA1 HMGA2 HNF1A ICOS IDH2 IFI30 IL10 IL17A IL19 IL2 IL4 IL7R IRF4 IRF8 ITGA4 ITGAM JAK2 JAK3 KANSL1 KDM6A KDR KEL KIT KMT2C KMT2E KRAS LMO1 LPAR1 LPP MECOM MET MGMT MLH1 MLLT3 MTAP MTHFR MTOR MTRR MX1 MYC MYH11 NAT2 NCOA3 NF1 NOTCH1 NPM1 NQO1 NSD1 NSD2 NTRK3 OPRM1 P2RX7 PAX5 PDE4B PDGFRA PDGFRB PER1 PER2 PER3 PHF11 PICALM PIP4K2A PLCG1 PML POLB POT1 PRKAR1A PRKCB PRSS1 PTEN PTPN11 PTPN2 PTPRJ PXDN PYGL RAC2 RAD21 RB1 RBM15 RET RGS2 RNASEH2B RPL10 RUNX1 RUNX3 SETBP1 SETD2 SETDB2 SF3B1 SGK1 SH2B3 SH3GL1 SLC19A1 SLC24A2 SMAD4 SMARCB1 SMC1A SMC3 SMO SP110 SPARC SPI1 SRC SRSF2 STAT3 STK11 SVIL SYNGR1 TAL1 TBL1XR1 TCF3 TERT TET2 TFRC TGM6 THBD TNFRSF11A TNFSF10 TNFSF11 TOP2A TOPBP1 TP53 TP63 TRH TRIO TSBP1 U2AF1 UMPS VDR VPREB1 WT1 XRCC1 ZRSR2
Column: 13577_2020_347_MOESM3_ESM.xlsx-Kasumi-5-Gene_ID
Caption: Supplementary file3 (XLSX 1479 kb)

Genes (218): ABCB1 ABCG2 ABL1 ACOXL ACTA2 AGO2 AICDA AKT1 ALK ALOX5 APC AQP9 ARHGEF12 ARID5B ARL11 ASMTL ASXL1 ATM ATRX BACH2 BAX BCL10 BCOR BCORL1 BCR BIRC3 BIRC5 BMAL1 BMP6 CAD CARD11 CASP7 CBL CBLB CCND1 CCR7 CD44 CD5 CDH1 CDK6 CFLAR CNOT3 CNR2 CSF1R CSF2 CSF3 CSF3R CTLA4 CTNNB1 CTSZ CUX1 CYP1A2 CYP1B1 CYP2C8 DAPK1 DCAF7 DDC DDX41 DHODH DNMT3A EGFR EPHB6 EPHX1 ERBB2 ERBB4 ESR1 ETV6 EZH2 FAS FBXW7 FGF1 FGFR1 FGFR2 FGFR3 FHL2 FIP1L1 FLT3 FUS FXYD6 FYN GATA2 GLI1 GLI2 GNA11 GNAS GSTM1 GSTP1 HCK HGF HLA-DQA1 HMGA2 HNF1A ICOS IDH1 IDH2 IL10 IL17A IL19 IL2 IL4 IL7R IRF4 IRF8 ITGA4 ITGAM JAK2 JAK3 KANSL1 KDM6A KDR KIT KMT2A KMT2C KMT2E KRAS LMO1 LPAR1 LPP MECOM MET MGMT MLH1 MTHFR MTOR MTRR MX1 MYB MYH11 NAT2 NCOA3 NF1 NOTCH1 NQO1 NSD1 NSD2 NT5C2 NTRK3 OPRM1 P2RX7 PAX5 PDE4B PDGFRA PDGFRB PER1 PER2 PER3 PHF11 PHF6 PICALM PIP4K2A PLCG1 PML POLB POT1 PRKAR1A PRKCB PRPF8 PRSS1 PTEN PTPN2 PTPRJ PXDN PYGL RAC2 RAD21 RB1 RBM15 RET RGS2 RNASEH2B RPL10 RUNX1 SETBP1 SETD2 SETDB2 SF3B1 SH2B3 SH3GL1 SLC19A1 SLC24A2 SMC1A SMC3 SMO SP110 SPARC SPI1 SRC SRSF2 STAG2 STAT3 STK11 SVIL SYNGR1 TAL1 TBL1XR1 TCF3 TERT TET2 TFRC TGM6 TNFRSF11A TNFSF10 TNFSF11 TOP2A TOPBP1 TP53 TP63 TP73 TRH TRIO TRPV5 TSBP1 UMPS VDR VPREB1 VSIG4 XRCC1 ZRSR2
Column: 13577_2020_347_MOESM3_ESM.xlsx-Kasumi-7-Gene_ID
Caption: Supplementary file3 (XLSX 1479 kb)

Genes (214): ABCB1 ABCG2 ABL1 ACOXL ACTA2 AGO2 AICDA AKT1 ALK ALOX5 ANXA4 APC AQP9 ARHGEF12 ARID5B ARL11 ASMTL ASXL1 ATM ATP1B1 BACH2 BAX BCL10 BCL2 BCOR BCORL1 BCR BIRC3 BIRC5 BMAL1 BMP6 CAD CAMK2D CARD11 CASP7 CASP8 CBL CBLB CCND1 CD44 CD5 CDH1 CEBPE CFLAR CNOT3 CNR2 CSF1R CSF2 CSF3 CSF3R CTLA4 CTNNB1 CTSZ CUX1 CYP1A2 CYP1B1 CYP2C8 DAPK1 DCAF7 DDC DDX41 DHODH DNMT3A EGFR EPHX1 ERBB2 ERBB4 ESR1 ETV6 EZH2 FAS FBXW7 FGF1 FGFR2 FGFR3 FHL2 FIP1L1 FLT3 FUS FXYD6 FYN GATA2 GATA3 GLI1 GLI2 GNA11 GNAS GSTP1 HCK HGF HLA-DQA1 HMGA2 HNF1A IDH2 IKZF1 IKZF3 IL10 IL19 IL2 IL4 IL7R ITGA4 ITGAM JAK2 JAK3 KANSL1 KDM6A KDR KMT2A KMT2C KMT2E KRAS LMO1 LPP MECOM MET MGMT MLLT3 MTHFR MTOR MTRR MX1 MYB MYC MYH11 NAT2 NCOA3 NF1 NOTCH1 NQO1 NSD1 NSD2 NT5C2 NTRK3 OPRM1 P2RX7 PAX5 PDE4B PDGFRA PDGFRB PER2 PER3 PHF11 PHF6 PICALM PIP4K2A PLCG1 PML POLB POT1 PRKAR1A PRKCB PRPF8 PRSS1 PTEN PTGS2 PTPN2 PTPRJ PXDN PYGL RAC2 RAD21 RB1 RBM15 RET RNASEH2B RPL10 RUNX1 RUNX3 SETBP1 SETDB2 SF3B1 SH2B3 SH3GL1 SLC19A1 SLC24A2 SMC1A SMC3 SMO SP110 SPARC SPI1 SRC SRSF2 STAT3 STK11 SVIL SYNGR1 TAL1 TBL1XR1 TCF3 TERT TET2 TFRC TGM6 THBD TLX1 TNFRSF11A TNFSF10 TNFSF11 TOP2A TOPBP1 TP53 TP63 TP73 TRH TRIO TSBP1 TSC2 UMPS VDR WT1 XRCC1 ZRSR2
Column: 13577_2020_347_MOESM3_ESM.xlsx-Kasumi-8-Gene_ID
Caption: Supplementary file3 (XLSX 1479 kb)

Genes (216): ABCB1 ABCG2 ABL1 ACOXL AGO2 AICDA AKT1 ALK ALOX5 ANXA4 ANXA5 APC AQP9 ARHGEF12 ARID5B ARL11 ASMTL ASXL1 ATM ATP1B1 ATRX BACH2 BAX BCL10 BCOR BCORL1 BCR BIRC5 BMAL1 BMP6 CAD CALR CAMK2D CARD11 CASP7 CASP8 CBL CBLB CCND1 CD44 CD5 CDH1 CFLAR CNOT3 CNR2 CSF3 CSF3R CTLA4 CTNNB1 CTSZ CUX1 CYP1A2 CYP1B1 CYP2C8 DAPK1 DCAF7 DDC DDX41 DHODH DNMT3A EGFR EPHB6 EPHX1 ERBB4 ESR1 EZH2 FAS FBXW7 FGF1 FGFR1 FGFR2 FGFR3 FIP1L1 FLT3 FUS GATA2 GATA3 GLI2 GNA11 GNAS GSTM1 GSTP1 HCK HGF HLA-DQA1 HMGA2 HNF1A HSPA5 ICOS IDH2 IKZF1 IL10 IL17A IL19 IL4 IL7R IRF4 ITGA4 ITGAM JAK2 JAK3 KANSL1 KDM6A KDR KMT2A KMT2C KMT2E KRAS LMO1 LPP MAP2K1 MECOM MET MLLT3 MTHFR MTOR MTRR MX1 MYB MYC MYH11 NAT2 NCOA3 NF1 NOTCH1 NPM1 NQO1 NSD1 NSD2 NT5C2 NTRK3 OPRM1 P2RX7 PAX5 PDE4B PDGFRA PDGFRB PER1 PER2 PER3 PHF11 PICALM PIP4K2A PLCG1 PML POLB POT1 PRKAR1A PRKCB PRPF8 PRSS1 PTEN PTPN2 PTPRJ PXDN PYGL RAD21 RASGRP1 RB1 RBM15 RET RGS2 RNASEH2B RPL10 RPL5 RUNX1 RUNX3 SETBP1 SETD2 SETDB2 SF3B1 SGK1 SH2B3 SH3GL1 SLC19A1 SLC24A2 SMC1A SMC3 SMO SP110 SPARC SPI1 SRC SRSF2 STAT3 STK11 SVIL SYNGR1 TAL1 TBL1XR1 TCF3 TERT TET2 TFRC TGM6 THBD TLX1 TNFRSF11A TNFSF10 TNFSF11 TOP2A TOPBP1 TP53 TP63 TP73 TRH TRIO TSBP1 TSC2 U2AF1 UMPS VDR VPREB1 WT1 XRCC1 ZRSR2
Column: 13577_2020_347_MOESM3_ESM.xlsx-Kasumi-9-Gene_ID
Caption: Supplementary file3 (XLSX 1479 kb)

Genes (212): ABCB1 ABCG2 ABL1 ACOXL AGO2 AICDA AKT1 ALK ALOX5 ANXA4 ANXA5 APC AQP9 ARHGEF12 ARID5B ARL11 ASMTL ASXL1 ATM ATP1B1 BACH2 BAX BCOR BCORL1 BCR BIRC3 BIRC5 BMAL1 BMP6 BRAF CAD CAMK2D CARD11 CASP7 CBL CBLB CCND1 CD44 CD5 CDH1 CDKN2A CFLAR CNOT3 CNR2 CREBBP CSF1R CSF3 CSF3R CTLA4 CTNNB1 CTSZ CUX1 CYP1B1 CYP2C8 DAPK1 DCAF7 DDC DDX41 DHODH DNMT3A EGFR ELAVL2 EPHB6 EPHX1 ERBB4 ESR1 ETV6 FAS FGF1 FGFR1 FGFR2 FGFR3 FHL2 FIP1L1 FLT3 FUS FYN GATA2 GATA3 GLI1 GLI2 GNA11 GNAS GSTM1 HCK HGF HLA-DQA1 HMGA2 HNF1A ICOS IDH2 IFI30 IKZF1 IL19 IL4 IL7R IRF4 ITGA4 ITGAM JAK2 JAK3 KANSL1 KDM6A KDR KMT2A KMT2C KMT2E KRAS LMO1 LPP MECOM MET MTAP MTHFR MTOR MTRR MX1 MYB MYC MYH11 NAT2 NCOA3 NF1 NOTCH1 NQO1 NSD1 NSD2 NT5C2 NTRK3 OPRM1 P2RX7 PAX5 PDE4B PDGFRA PDGFRB PER1 PER2 PER3 PHF11 PHF6 PICALM PIK3CA PIP4K2A PLCG1 PML POLB POT1 PRKAR1A PRKCB PRPF8 PRSS1 PSIP1 PTEN PTPN2 PTPRJ PXDN PYGL RAD21 RB1 RBM15 RET RGS2 RPL10 RUNX1 RUNX3 SETBP1 SETD2 SETDB2 SF3B1 SGK1 SH2B3 SH3GL1 SLC19A1 SLC24A2 SMC1A SMC3 SMO SP110 SPARC SPI1 SRC SRSF2 STAT3 STK11 SVIL SYNGR1 TAL1 TBL1XR1 TCF3 TERT TET2 TFRC TGM6 TLX1 TNFRSF11A TNFSF10 TNFSF11 TOP2A TOPBP1 TP53 TP63 TP73 TRH TRIO TSBP1 TSC2 UMPS VDR VPREB1 WT1 XRCC1 ZRSR2
Column: 13577_2020_347_MOESM3_ESM.xlsx-Kasumi-10-Gene_ID
Caption: Supplementary file3 (XLSX 1479 kb)

Paper: PMC7324421
